Source: Rummagene, which extracts columns of genes from supplementary tables. Genes are given as human symbols even where the study used another organism, and not in the table's order.

Genes (19): ACTB, ARPC5, CRMP1, DCTN2, DNM1, FSCN1, GFAP, INA, KLC2, MAP1LC3A, NEFL, PDCD6IP, SEPTIN3, SPTAN1, STMN1, TCP1, TPM4, VIM, WDR1
Column: ijms-17-00581.nxml--Unnamed_1
Caption: The few proteomic studies that reported on the differential expression of proteins in BPD (**Table 3**)  Summary of the proteins altered expression from postmortem proteomic investigations of bipolar disorder. Downregulated (↓), upregulated (↑)Gene SymbolACTBARPC5CRMP1Q16555Q14195DCTN2DNM1FSCN1GFAPINAKLC2MAP1LC3ANEFLP07197P12036SEPT3Q99719Q14141Q9NVA2SPTAN1STMN1TBBXP68363Q9H853Q9H4B7TCP1TPM4VIMPDCD6IPWDR1

Paper: PMC4849037
